Gene lists read by software from the paper's tables and supplementary files (Rummagene). Names were converted to human gene symbols, whatever the organism studied; row order is not kept.

Genes (23): FOXA1 FOXA2 FOXA3 FOXB1 FOXC1 FOXC2 FOXD1 FOXD2 FOXE1 FOXI1 FOXK1 FOXK2 FOXL1 FOXN3 FOXO4 FOXO6 FOXP1 FOXP3 FOXP4 FOXS1 MNX1 PAX4 TLX2
Column: 41467_2025_64817_MOESM1_ESM.pdf-8-CUX2

Genes (618): ALX3 ARGFX ARNT2 ASCL1 ATF2 ATF3 ATF4 ATF6 ATF7 ATOH7 BACH1 BACH2 BARHL1 BARHL2 BARX1 BARX2 BATF BATF3 BCL11A BCL6 BCL6B BHLHA15 BHLHE22 BHLHE23 BHLHE40 BHLHE41 BNC2 BSX CDX1 CDX2 CDX4 CEBPA CEBPB CEBPD CEBPE CEBPG CLOCK CREB1 CREB3 CREB3L1 CREB3L4 CREM CTCF CTCFL CUX1 CUX2 DBP DLX1 DLX6 DMRT3 DMRTA1 DMRTA2 DMRTC2 DPRX DRGX DUX4 DUXA E2F1 E2F2 E2F3 E2F4 E2F6 E2F7 E2F8 EBF1 EBF3 EGR1 EGR2 EGR3 EGR4 EHF ELF1 ELF2 ELF3 ELF4 ELK1 ELK3 ELK4 EMX1 EMX2 EN1 EN2 EOMES EPAS1 ERF ESR1 ESR2 ESRRA ESRRB ESX1 ETS1 ETS2 ETV1 ETV2 ETV3 ETV4 ETV5 ETV6 ETV7 EVX1 EVX2 FERD3L FEV FEZF2 FIGLA FLI1 FOS FOSL1 FOSL2 FOXA1 FOXA2 FOXA3 FOXB1 FOXC1 FOXC2 FOXD1 FOXD2 FOXD3 FOXE1 FOXF2 FOXG1 FOXH1 FOXI1 FOXK1 FOXK2 FOXL1 FOXN3 FOXO4 FOXO6 FOXP1 FOXP2 FOXP3 FOXP4 FOXS1 GABPA GATA1 GATA2 GATA4 GATA5 GATA6 GBX1 GBX2 GCM1 GCM2 GFI1 GLI3 GLIS1 GLIS2 GLIS3 GMEB2 GRHL1 GRHL2 GSC GSC2 GSX1 GSX2 HAND2 HES1 HES2 HES5 HES6 HES7 HESX1 HEY1 HEY2 HIC2 HIF1A HINFP HLF HMBOX1 HNF1A HNF1B HNF4A HNF4G HOXA1 HOXA10 HOXA2 HOXA3 HOXA4 HOXA5 HOXA6 HOXA7 HOXA9 HOXB1 HOXB13 HOXB2 HOXB3 HOXB4 HOXB5 HOXB6 HOXB7 HOXB8 HOXB9 HOXC10 HOXC11 HOXC12 HOXC13 HOXC4 HOXC8 HOXC9 HOXD10 HOXD11 HOXD12 HOXD3 HOXD4 HOXD8 HOXD9 HSF1 HSF2 HSF4 IKZF1 IKZF2 INSM1 IRF2 IRF3 IRF4 IRF5 IRF6 IRF7 IRF8 IRF9 ISL2 ISX JDP2 JUN JUNB JUND KLF1 KLF10 KLF11 KLF12 KLF13 KLF14 KLF15 KLF16 KLF17 KLF2 KLF3 KLF4 KLF5 KLF6 KLF7 KLF9 LBX1 LBX2 LHX2 LHX5 LHX6 LHX9 LIN54 LMX1A LMX1B MAF MAFA MAFF MAFK MAX MAZ MEF2A MEF2B MEF2C MEF2D MEIS1 MEIS2 MEIS3 MEOX1 MEOX2 MGA MITF MIXL1 MLX MLXIPL MNT MNX1 MSANTD3 MSC MSX1 MSX2 MTF1 MXI1 MYB MYBL1 MYBL2 MYC MYCN MYF5 MYF6 MYOD1 MYOG MZF1 NEUROD1 NEUROG1 NEUROG2 NFATC3 NFATC4 NFE2 NFIA NFIB NFIC NFIL3 NFIX NFKB1 NFKB2 NFYA NFYB NFYC NHLH1 NHLH2 NKX2-2 NKX2-3 NKX2-4 NKX2-5 NKX2-8 NKX6-1 NKX6-2 NKX6-3 NOTO NR1D1 NR1D2 NR1I2 NR1I3 NR2C1 NR2C2 NR2F1 NR2F2 NR2F6 NR3C1 NR3C2 NR4A1 NR4A2 NR5A1 NR6A1 NRL OLIG1 OLIG2 OLIG3 ONECUT1 ONECUT2 ONECUT3 OSR1 OSR2 OTX1 OTX2 OVOL1 OVOL2 PATZ1 PAX1 PAX2 PAX3 PAX4 PAX5 PAX6 PAX8 PAX9 PBX1 PBX2 PBX3 PDX1 PGR PHOX2A PHOX2B PITX1 PITX2 PITX3 PKNOX1 PKNOX2 PLAG1 PLAGL2 POU1F1 POU2F1 POU2F2 POU2F3 POU3F1 POU3F2 POU3F3 POU3F4 POU4F1 POU4F2 POU4F3 POU5F1 POU5F1B POU6F1 POU6F2 PPARD PPARG PRDM1 PRDM9 PROP1 PROX1 PRRX1 PRRX2 RARA RARB RARG RAX RAX2 RBPJ REL RELA RELB REST RFX1 RFX2 RFX3 RFX4 RFX5 RFX7 RHOXF1 RORA RORB RORC RREB1 RUNX2 RUNX3 RXRB RXRG SATB1 SCRT1 SCRT2 SHOX SIX1 SIX2 SMAD2 SMAD3 SMAD5 SNAI1 SNAI2 SNAI3 SOHLH2 SOX10 SOX12 SOX13 SOX14 SOX15 SOX18 SOX2 SOX21 SOX4 SOX8 SOX9 SP1 SP2 SP3 SP4 SP5 SP8 SP9 SPDEF SPIB SPIC SREBF1 SREBF2 SRF SRY STAT1 STAT3 TBP TBR1 TBX1 TBX15 TBX18 TBX19 TBX2 TBX20 TBX21 TBX3 TBX4 TBX5 TBXT TCF12 TCF21 TCF3 TCF4 TCF7 TCF7L1 TCF7L2 TCFL5 TEAD1 TEAD2 TEAD3 TEAD4 TEF TFAP2A TFAP2B TFAP2C TFAP2E TFAP4 TFCP2 TFDP1 TFE3 TFEB TFEC TGIF1 TGIF2 TGIF2LX TGIF2LY THAP1 THRA THRB TLX2 TP53 TP63 TP73 TRPS1 TWIST1 UNCX USF1 USF2 VAX1 VAX2 VENTX VEZF1 VSX1 VSX2 XBP1 YY2 ZBED1 ZBED2 ZBED4 ZBTB11 ZBTB12 ZBTB14 ZBTB17 ZBTB18 ZBTB24 ZBTB26 ZBTB32 ZBTB33 ZBTB6 ZBTB7A ZBTB7B ZBTB7C ZEB1 ZFP14 ZFP42 ZFP57 ZIC1 ZIC4 ZIC5 ZIM3 ZKSCAN1 ZKSCAN3 ZKSCAN5 ZNF135 ZNF136 ZNF140 ZNF143 ZNF148 ZNF157 ZNF16 ZNF175 ZNF184 ZNF189 ZNF211 ZNF213 ZNF214 ZNF24 ZNF257 ZNF263 ZNF274 ZNF281 ZNF282 ZNF317 ZNF320 ZNF324 ZNF331 ZNF341 ZNF343 ZNF35 ZNF354A ZNF354C ZNF382 ZNF384 ZNF410 ZNF416 ZNF417 ZNF418 ZNF449 ZNF454 ZNF460 ZNF524 ZNF528 ZNF530 ZNF547 ZNF549 ZNF558 ZNF574 ZNF582 ZNF610 ZNF652 ZNF667 ZNF669 ZNF675 ZNF677 ZNF680 ZNF682 ZNF684 ZNF692 ZNF701 ZNF707 ZNF708 ZNF740 ZNF75A ZNF75D ZNF76 ZNF766 ZNF768 ZNF770 ZNF784 ZNF8 ZNF816 ZNF85 ZNF93 ZSCAN16 ZSCAN21 ZSCAN29 ZSCAN31 ZSCAN4
Column: 41467_2025_64817_MOESM8_ESM.xlsx-Female_vs_Male_chrA-Supplementary_Data_4_Differential_transcription_factor_footprinting_using_TOBIAS_based_on_ATAC-seq_data; 41467_2025_64817_MOESM8_ESM.xlsx-Female_vs_Male_chrZ-name; 41467_2025_64817_MOESM8_ESM.xlsx-Female_vs_Intersex_chrA-name; 41467_2025_64817_MOESM8_ESM.xlsx-Female_vs_Intersex_chrZ-name; 41467_2025_64817_MOESM8_ESM.xlsx-Male_vs_Intersex_chrA-name; and 1 more

Paper: PMC12518621
